Gene lists read by software from the paper's tables and supplementary files (Rummagene). Names were converted to human gene symbols, whatever the organism studied; row order is not kept.

Genes (2218): AAAS AARS1 AASDHPPT AATF ABCD3 ABCE1 ABCF1 ABCF2 ABI1 ABT1 ACAD11 ACAP2 ACAT1 ACAT2 ACIN1 ACLY ACO2 ACOT1 ACOT7 ACOT9 ACOX1 ACSL3 ACSL4 ACTG1 ACTL6A ACTN1 ACTN4 ACTR10 ACTR1A ACTR2 ACTR3 ADAMTS1 ADAR ADD1 ADD2 ADD3 ADH5 ADRM1 ADSL AFDN AFG2A AFG2B AFG3L2 AGK AGO2 AGPS AHCY AHNAK AHSA1 AIF1L AIFM1 AIMP1 AIMP2 AK1 AK2 AKAP8 AKAP8L AKR1A1 AKR1B1 AKR7A2 ALDH18A1 ALDH1B1 ALDH2 ALDH3A2 ALDH7A1 ALDH9A1 ALDOA ALDOC ALG8 ALKBH5 ALYREF AMOT ANAPC1 ANAPC4 ANAPC5 ANAPC7 ANK3 ANKHD1 ANKRD17 ANLN ANP32A ANP32B ANP32E ANXA1 ANXA5 AP1B1 AP1G1 AP1M1 AP2A1 AP2A2 AP2B1 AP2M1 AP2S1 AP3B1 AP3D1 AP3M1 APEX1 API5 APMAP APOD APOO APOOL APRT AQR ARAF ARCN1 ARF4 ARF5 ARFGEF2 ARG1 ARHGAP19 ARHGAP22 ARHGAP42 ARHGDIA ARHGEF2 ARID2 ARL1 ARL6IP4 ARMC8 ARPC1A ARPC1B ARPC2 ARPC3 ARPC4 ARPC5 ARPC5L ARRB2 ASCC1 ASCC2 ASCC3 ASH2L ASNS ASNSD1 ASPH ATAD1 ATAD3A ATAD3B ATAD5 ATG101 ATIC ATL2 ATP1A1 ATP1B3 ATP2A2 ATP5F1A ATP5F1B ATP5F1C ATP5MF ATP5MG ATP5PB ATP5PD ATP5PO ATP6V1A ATXN10 ATXN2 ATXN2L AUH AURKA AURKB AZGP1 BAG2 BAG5 BAG6 BAIAP2 BANF1 BAP1 BAZ1A BAZ1B BCAP31 BCAS2 BCCIP BCKDK BCLAF1 BLMH BMS1 BOLA2 BOP1 BRD7 BRI3BP BRIX1 BSG BTF3 BTF3L4 BUB3 BUD31 BYSL BZW1 BZW2 C11orf98 C12orf43 C1D C1QBP C1orf122 C1orf35 C8orf33 CACYBP CAD CALD1 CALR CALU CAMK2G CAMSAP3 CAND1 CANX CAP1 CAPN1 CAPNS1 CAPRIN1 CAPZA1 CAPZA2 CAPZB CASP14 CASP3 CAT CBR1 CBR4 CBS CBX3 CBX5 CC2D1A CCAR1 CCAR2 CCDC12 CCDC124 CCDC137 CCDC138 CCDC47 CCDC59 CCDC86 CCDC88A CCDC88C CCNB1 CCNK CCT2 CCT3 CCT4 CCT5 CCT6A CCT7 CCT8 CD2AP CD2BP2 CDC123 CDC16 CDC20 CDC23 CDC27 CDC37 CDC40 CDC42 CDC42BPA CDC42BPB CDC5L CDC6 CDC7 CDC73 CDCA8 CDK1 CDK12 CDK2 CDK5 CDK5RAP1 CDK5RAP3 CDK7 CDK9 CDKAL1 CDV3 CEBPZ CELF1 CENPQ CENPU CENPV CEP170 CEP70 CEP78 CFAP20 CFL1 CFL2 CGGBP1 CHAF1B CHCHD3 CHD4 CHERP CHLSN CHORDC1 CHTF18 CHTOP CIRBP CISD2 CISD3 CIT CKAP2 CKAP4 CKAP5 CKB CKMT1A CLASP1 CLASP2 CLIC1 CLIC4 CLINT1 CLK2 CLK3 CLK4 CLNS1A CLPB CLPX CLTA CLTC CMAS CMBL CMPK1 CMSS1 CMTR1 CNBP CNN3 CNOT1 CNOT10 CNOT11 CNOT2 CNOT3 CNOT6L CNOT7 CNOT9 CNP COIL COLGALT1 COMT COPA COPB1 COPB2 COPE COPG1 COPG2 COPS2 COPS3 COPS4 COPS5 COPS6 COPZ1 COQ8A CORO1A CORO1B CORO1C COTL1 COX15 COX4I1 COX5A COX6C CPNE3 CPOX CPSF1 CPSF2 CPSF3 CPSF4 CPSF6 CPSF7 CPVL CRNKL1 CS CSDE1 CSE1L CSK CSNK1D CSNK1E CSNK2A2 CSNK2B CSRP2 CSTB CSTF1 CSTF2 CSTF3 CTBP2 CTCF CTNNA1 CTNNBL1 CTNND1 CTPS1 CTR9 CTSB CTSC CTSD CTTN CUL1 CUL2 CUL4A CWC15 CWF19L1 CYB5B CYB5R3 CYC1 CYCS CYFIP1 CYFIP2 CYRIB DAD1 DAP3 DARS1 DARS2 DAZAP1 DBN1 DBNL DBR1 DCD DCP1A DCTN1 DCTN2 DCTN3 DCTN4 DCTN6 DCTPP1 DCUN1D5 DDB1 DDOST DDRGK1 DDX1 DDX10 DDX17 DDX18 DDX20 DDX21 DDX23 DDX24 DDX27 DDX28 DDX31 DDX39A DDX39B DDX41 DDX46 DDX47 DDX49 DDX5 DDX50 DDX51 DDX52 DDX54 DDX55 DDX56 DDX6 DEK DENR DFFA DGCR8 DHFR DHRS7B DHTKD1 DHX15 DHX16 DHX29 DHX30 DHX33 DHX34 DHX36 DHX37 DHX38 DHX40 DHX57 DHX8 DHX9 DIABLO DICER1 DIDO1 DIMT1 DIS3 DKC1 DLAT DLD DLG3 DLST DNAAF10 DNAJA1 DNAJA2 DNAJA3 DNAJB1 DNAJB11 DNAJB6 DNAJC10 DNAJC11 DNAJC16 DNAJC2 DNAJC21 DNAJC7 DNAJC8 DNAJC9 DNM1L DNM2 DNMT1 DNPH1 DNTTIP2 DOCK6 DOCK7 DPCD DPM1 DPYSL2 DRG1 DRG2 DROSHA DSC1 DSG1 DSP DSTN DTD1 DUSP11 DUT DYNC1H1 DYNC1I2 DYNC1LI1 DYNC1LI2 DYNLL1 DYNLT1 DYNLT3 E2F6 E2F7 EBNA1BP2 EBP ECD ECH1 ECHS1 ECI1 ECI2 ECPAS ECT2 EDC3 EDC4 EDF1 EDRF1 EED EEF1A2 EEF1B2 EEF1D EEF1E1 EEF1G EEF2 EEFSEC EFHD1 EFHD2 EFTUD2 EIF1 EIF2A EIF2AK2 EIF2B1 EIF2B2 EIF2B3 EIF2B4 EIF2B5 EIF2D EIF2S1 EIF2S2 EIF3A EIF3B EIF3D EIF3E EIF3F EIF3G EIF3H EIF3I EIF3J EIF3K EIF3L EIF3M EIF4A1 EIF4A3 EIF4B EIF4E EIF4E2 EIF4G1 EIF4G2 EIF4G3 EIF4H EIF5 EIF5B EIF6 ELAC2 ELAVL1 ELOA ELOB ELOC ELP3 EMC1 EMC10 EMC2 EMC3 EMC4 EMC7 EMC8 EMD EMG1 EML3 EML4 ENAH ENO1 ENTR1 EPB41L5 EPHX1 EPRS1 ERAL1 ERC1 ERCC2 ERCC3 ERCC6 ERCC6L ERH ERI1 ERLIN1 ERLIN2 ERO1A ERP29 ERP44 ESD ESF1 ESYT1 ESYT2 ETF1 ETFA ETFB EWSR1 EXOC1 EXOC2 EXOC3 EXOC7 EXOC8 EXOSC1 EXOSC10 EXOSC2 EXOSC3 EXOSC4 EXOSC5 EXOSC6 EXOSC7 EXOSC8 EXOSC9 EZR FABP5 FAF2 FAM120A FAM162A FAM91A1 FANCI FAR1 FARSA FARSB FASN FASTKD4 FAU FBL FDFT1 FDPS FEN1 FERMT2 FH FHL1 FIP1L1 FKBP10 FKBP1A FKBP3 FKBP4 FKBP8 FLII FLNA FLNB FLNC FMR1 FNDC3A FOXK1 FOXRED1 FRG1 FRYL FSCN1 FTSJ1 FTSJ3 FUBP1 FUBP3 FUS FXR1 FXR2 FYTTD1 G3BP1 G3BP2 GADD45GIP1 GANAB GAPDH GAR1 GART GATAD2A GATAD2B GBF1 GCFC2 GCN1 GCSH GDI2 GEMIN2 GEMIN4 GEMIN5 GEMIN6 GEMIN7 GEMIN8 GGH GID8 GIGYF2 GIT1 GLA GLG1 GLO1 GLOD4 GLRX3 GLYR1 GMPS GNAS GNB1 GNL2 GNL3 GNL3L GNPAT GOLGA3 GOT1 GOT2 GPATCH11 GPATCH4 GPD2 GPI GPKOW GPRASP2 GPS1 GRB2 GRK6 GRPEL1 GRSF1 GRWD1 GSN GSPT1 GSR GSTK1 GSTM3 GSTO1 GSTP1 GTF2B GTF2E1 GTF2F1 GTF2F2 GTF2H4 GTF2I GTF3C1 GTF3C2 GTF3C3 GTF3C4 GTF3C5 GTPBP1 GTPBP10 GTPBP4 GTPBP6 GUF1 H1-0 H1-10 H1-2 H1-4 H4C1 HACD3 HADH HADHA HADHB HARS1 HASPIN HAT1 HAUS6 HAX1 HBB HBS1L HCFC1 HDAC1 HDAC2 HDGF HDHD5 HDLBP HDX HEATR1 HEATR3 HECTD1 HELLS HERC2 HERC5 HEXA HEXIM1 HINT1 HJURP HK1 HM13 HMBS HMG20A HMGA1 HMGB1 HMGB2 HMGCS1 HMGN1 HMMR HMOX1 HMOX2 HNRNPA0 HNRNPA2B1 HNRNPA3 HNRNPAB HNRNPC HNRNPD HNRNPDL HNRNPF HNRNPH1 HNRNPH2 HNRNPH3 HNRNPK HNRNPL HNRNPLL HNRNPM HNRNPR HNRNPU HNRNPUL1 HNRNPUL2 HOMER1 HOMER2 HP1BP3 HPRT1 HS2ST1 HSD17B10 HSD17B12 HSD17B4 HSDL2 HSP90AA1 HSP90AB1 HSP90B1 HSPA14 HSPA1L HSPA2 HSPA4 HSPA4L HSPA5 HSPA8 HSPA9 HSPB1 HSPBP1 HSPD1 HSPE1 HSPH1 HTATSF1 HUWE1 HYOU1 HYPK IARS1 IARS2 ICE2 IDH1 IDH2 IDH3A IDH3B IDI1 IGF2BP1 IGF2BP2 IGF2BP3 IGHMBP2 IK IKBIP ILF2 ILF3 IMMT IMP3 IMPDH2 INF2 INTS14 INTS2 INTS3 INTS4 INTS5 INTS7 INTS9 IPO4 IPO5 IPO7 IPO8 IQCB1 IQGAP1 IQGAP2 IQSEC1 IRS4 ISY1 IVNS1ABP JAK1 JUP KARS1 KATNA1 KATNB1 KATNBL1 KCMF1 KCTD12 KDM1A KEAP1 KHDRBS1 KHSRP KIF23 KIF2A KIF2C KIF4A KIF5B KIFBP KIN KLC1 KLHDC4 KNOP1 KNSTRN KPNA2 KPNA3 KPNB1 KPRP KRI1 KRR1 KRT18 KTN1 L3MBTL2 LACTB LAMP1 LAP3 LARP1 LARP1B LARP4 LARP4B LARP7 LARS1 LAS1L LASP1 LBR LDHA LDHB LEO1 LETM1 LIMA1 LIMD2 LIMS1 LLGL1 LLPH LMAN1 LMNB1 LMO7 LONP1 LONP2 LRCH2 LRCH3 LRPPRC LRRC47 LRRC59 LRRFIP1 LSG1 LSM10 LSM11 LSM12 LSM14A LSM2 LSM4 LSM6 LSM7 LSM8 LTA4H LTN1 LTV1 LUC7L LUC7L3 LYAR LYZ MACF1 MACROH2A1 MAD2L1 MAEA MAGED1 MAGED2 MAGT1 MAP1B MAP1S MAP2K2 MAP3K7 MAP4 MAP7D1 MAPK6 MAPKAP1 MAPKAPK5 MAPRE1 MAPRE2 MARCKS MARK2 MARK3 MAT2A MAT2B MATR3 MAX MAZ MBD3 MCAT MCM2 MCM3 MCM4 MCM5 MCM6 MCM7 MCMBP MCTS1 MDC1 MDH1 MDH2 MDK MDN1 ME2 MED1 MED12 MED14 MED16 MED17 MED19 MED23 MED24 MED27 MED4 MESD METAP1 METAP2 MFAP1 MGA MGST1 MGST3 MICOS13 MICU1 MID1 MIF MIOS MKI67 MLEC MLF2 MMGT1 MMS19 MMUT MOB4 MOGS MORF4L1 MORF4L2 MOV10 MPHOSPH10 MPHOSPH6 MPHOSPH8 MPRIP MRE11 MRM3 MRPL1 MRPL10 MRPL11 MRPL12 MRPL13 MRPL14 MRPL15 MRPL16 MRPL17 MRPL19 MRPL21 MRPL22 MRPL23 MRPL24 MRPL28 MRPL3 MRPL37 MRPL38 MRPL39 MRPL4 MRPL40 MRPL41 MRPL43 MRPL44 MRPL45 MRPL46 MRPL47 MRPL48 MRPL49 MRPL50 MRPL51 MRPL53 MRPL54 MRPL55 MRPL58 MRPL9 MRPS10 MRPS11 MRPS12 MRPS14 MRPS15 MRPS16 MRPS17 MRPS18A MRPS18B MRPS2 MRPS21 MRPS22 MRPS23 MRPS24 MRPS25 MRPS26 MRPS27 MRPS28 MRPS31 MRPS33 MRPS34 MRPS35 MRPS5 MRPS6 MRPS7 MRPS9 MRTO4 MSH2 MSH6 MSI1 MSN MT-CO2 MTA1 MTA2 MTA3 MTCH2 MTDH MTFMT MTHFD1 MTHFD1L MTHFD2 MTMR1 MTPAP MTPN MTREX MTX1 MTX2 MYBBP1A MYCBP2 MYDGF MYEF2 MYH10 MYH14 MYH9 MYL6 MYO1B MYO1C MYO1D MYO1E MYO5A MYO5C MYO6 MYO9B NAA10 NAA15 NAA25 NAA35 NAA50 NACA NACC1 NAMPT NANS NAP1L1 NAP1L4 NAPA NARS1 NASP NAT10 NAXE NCAPD2 NCAPD3 NCAPG NCAPG2 NCAPH NCBP1 NCBP2 NCKAP1 NCKIPSD NCLN NCOA5 NDUFA10 NDUFA13 NDUFA5 NDUFA8 NDUFA9 NDUFAF4 NDUFB10 NDUFB3 NDUFS1 NDUFS2 NDUFS3 NDUFS8 NDUFV1 NELFA NELFB NELFCD NELFE NEMF NEXN NF1 NF2 NFXL1 NHLRC2 NHP2 NIFK NIP7 NIPBL NIPSNAP1 NIPSNAP2 NKAP NKRF NKTR NME1 NME2 NME4 NMNAT1 NMT1 NOA1 NOB1 NOC2L NOC3L NOC4L NOL10 NOL11 NOL12 NOL6 NOL7 NOL9 NOLC1 NOM1 NONO NOP10 NOP14 NOP16 NOP2 NOP53 NOP56 NOP58 NOP9 NOSIP NPEPPS NPLOC4 NPM1 NPM3 NSA2 NSDHL NSF NSFL1C NSMCE1 NSMCE2 NSMCE3 NSMCE4A NSRP1 NSUN2 NSUN5 NT5DC2 NTPCR NUCLEOLIN NUDC NUDT21 NUDT5 NUFIP2 NUMA1 NUMB NUMBL NUP155 NUP93 NUTF2 NVL NXF1 OAT OBI1 OCIAD1 OGDH OGT OLA1 OPA1 ORC2 OSBPL8 OTUB1 OTUD4 P4HA2 P4HB PA2G4 PABPC1 PABPC4 PABPN1 PACSIN2 PACSIN3 PAF1 PAFAH1B1 PAFAH1B2 PAFAH1B3 PAICS PAK1IP1 PALLD PARG PARK7 PARP1 PARS2 PATL1 PAXBP1 PBDC1 PBRM1 PCBP1 PCBP2 PCF11 PCGF6 PCID2 PCM1 PCMT1 PCNA PCNP PCYOX1 PDAP1 PDCD10 PDCD11 PDCD5 PDCD6IP PDCD7 PDE12 PDHA1 PDHB PDIA3 PDIA4 PDIA5 PDIA6 PDK3 PDLIM1 PDLIM7 PDRG1 PDS5A PDS5B PEBP1 PELO PELP1 PES1 PEX14 PFAS PFDN2 PFDN6 PFKFB2 PFKFB3 PFKL PFKM PFKP PFN1 PFN2 PGAM1 PGAM5 PGD PGK1 PGLS PGRMC1 PHAX PHB1 PHB2 PHF10 PHF3 PHF5A PHF6 PHGDH PHIP PHKA1 PHKA2 PHKB PHKG2 PI4KA PIH1D1 PIK3C2A PIN4 PINX1 PIP PIP4K2C PIP5K1A PITPNB PITRM1 PJA2 PKM PKN2 PKP2 PLEC PLEKHG3 PLK1 PLOD1 PLRG1 PLS1 PLS3 PMPCA PNN PNO1 PNP PNPT1 POLD1 POLDIP2 POLDIP3 POLR1A POLR1B POLR1C POLR1E POLR1G POLR2A POLR2B POLR2C POLR2E POLR2H POLR3A POLR3B POLR3C POLR3D POLR3E POLR3F POLR3G POLR3H POLR3K POLRMT POP1 POP4 POP5 POP7 POR PPA1 PPA2 PPAN PPHLN1 PPIA PPIB PPID PPIE PPIF PPIG PPIH PPIL1 PPIL3 PPIL4 PPM1B PPM1G PPP1CA PPP1CB PPP1CC PPP1R10 PPP1R12A PPP2R1A PPP2R2A PPP5C PPP6C PQBP1 PRC1 PRDX1 PRDX2 PRDX3 PRDX4 PRDX5 PRDX6 PREB PRIM2 PRKAR1A PRKAR2A PRKCSH PRKDC PRKRA PRMT1 PRMT5 PRORP PROSER1 PRP4K PRPF19 PRPF3 PRPF31 PRPF38A PRPF38B PRPF4 PRPF40A PRPF6 PRPF8 PRPS1 PRPS2 PRPSAP1 PRPSAP2 PRRC1 PRRC2A PRRC2B PRRC2C PSAT1 PSIP1 PSMA1 PSMA2 PSMA3 PSMA4 PSMA5 PSMA6 PSMA7 PSMB1 PSMB2 PSMB3 PSMB4 PSMB5 PSMB6 PSMB7 PSMC1 PSMC2 PSMC3 PSMC4 PSMC5 PSMC6 PSMD1 PSMD10 PSMD11 PSMD12 PSMD13 PSMD14 PSMD2 PSMD3 PSMD4 PSMD6 PSMD7 PSMD8 PSME1 PSME2 PSME3 PSPC1 PTBP1 PTBP2 PTBP3 PTCD3 PTDSS1 PTGES3 PTPN1 PTRH2 PTS PUF60 PUM1 PUM3 PURA PWP1 PWP2 PYCR1 PYCR2 PYGL PYM1 QKI QPCTL RAB13 RAB1A RAB5C RAB7A RACGAP1 RACK1 RAD21 RAD23B RAD50 RADX RAE1 RAI14 RALGAPB RALY RAN RANBP1 RANBP2 RANBP9 RANGAP1 RAP1A RARS1 RAVER1 RB1CC1 RBBP4 RBBP5 RBBP6 RBBP7 RBM10 RBM12 RBM14 RBM15 RBM15B RBM17 RBM19 RBM22 RBM25 RBM26 RBM27 RBM28 RBM3 RBM34 RBM39 RBM42 RBM5 RBM6 RBM8A RBMX RCC1 RCC2 RCL1 RCN1 RCN2 RDH11 RDX RECQL REEP4 RER1 REXO4 RFC1 RFC2 RFC3 RFC4 RFC5 RHOT2 RICTOR RIF1 RING1 RIOK1 RIOX2 RMP64 RNF126 RNF2 RNF20 RNF214 RNPC3 RNPS1 RO60 ROCK1 RPA1 RPA2 RPA3 RPAP3 RPF2 RPL10 RPL10A RPL11 RPL12 RPL13 RPL13A RPL14 RPL15 RPL17 RPL18 RPL18A RPL19 RPL21 RPL22 RPL23 RPL23A RPL24 RPL26 RPL27 RPL27A RPL28 RPL29 RPL3 RPL30 RPL31 RPL32 RPL34 RPL35 RPL35A RPL36 RPL36AL RPL37A RPL38 RPL4 RPL5 RPL6 RPL7 RPL7A RPL7L1 RPL8 RPL9 RPLP2 RPN1 RPN2 RPP14 RPP25L RPP30 RPP38 RPP40 RPRD1B RPS11 RPS12 RPS13 RPS14 RPS15 RPS15A RPS16 RPS17 RPS18 RPS19 RPS2 RPS20 RPS21 RPS23 RPS24 RPS25 RPS27 RPS27A RPS27L RPS28 RPS29 RPS3 RPS3A RPS4X RPS5 RPS6 RPS7 RPS8 RPS9 RPSA RPUSD3 RRBP1 RRM1 RRM2 RRP1 RRP12 RRP15 RRP1B RRP7A RRP8 RRP9 RRS1 RSBN1 RSBN1L RSL1D1 RSL24D1 RSRC2 RTCA RTCB RTN3 RTN4 RTRAF RUVBL1 RUVBL2 S100A7 S100A8 S100A9 SACK1D SACM1L SAE1 SAFB SAFB2 SAMD4B SAMHD1 SAMM50 SAP18 SAP30BP SAR1A SAR1B SARNP SARS2 SART1 SART3 SATB2 SBDS SBF1 SCAF4 SCD SCFD1 SCO1 SCO2 SCP2 SCYL2 SDAD1 SDHA SDHB SEC11A SEC13 SEC16A SEC22B SEC23A SEC31A SEC61A1 SEC61B SEC61G SEC63 SEH1L SEL1L SENP3 SERBP1 SERPINB12 SERPINH1 SET SETD3 SF1 SF3A1 SF3A2 SF3A3 SF3B1 SF3B2 SF3B3 SF3B4 SF3B5 SF3B6 SFPQ SFSWAP SFXN1 SGPL1 SGTA SH3BGRL2 SHMT2 SIN3A SIPA1 SKIC2 SKIC3 SKIC8 SKP1 SLAIN2 SLBP SLC25A1 SLC25A10 SLC25A11 SLC25A13 SLC25A24 SLC25A3 SLC25A4 SLC25A5 SLC25A6 SLC27A4 SLC3A2 SLC4A1AP SLFN11 SLIRP SLIT2 SLTM SLU7 SMARCA4 SMARCA5 SMARCC1 SMARCC2 SMARCD2 SMARCE1 SMC1A SMC2 SMC3 SMC4 SMC5 SMC6 SMCHD1 SMN1 SMNDC1 SMU1 SNCA SND1 SNRNP200 SNRNP27 SNRNP40 SNRNP48 SNRNP70 SNRPA SNRPA1 SNRPB2 SNRPC SNRPD1 SNRPD2 SNRPD3 SNRPE SNRPF SNU13 SNW1 SNX2 SNX3 SOD1 SOD2 SON SPATS2L SPCS2 SPCS3 SPECC1L SPIN1 SPIN4 SPINDOC SPOUT1 SPTAN1 SPTBN1 SPTBN2 SPTLC1 SRBD1 SRCAP SRM SRP14 SRP19 SRP54 SRP68 SRP72 SRP9 SRPK1 SRPK2 SRPRA SRPRB SRRM1 SRRM2 SRRT SRSF1 SRSF10 SRSF11 SRSF2 SRSF3 SRSF4 SRSF5 SRSF6 SRSF7 SRSF9 SSB SSBP1 SSR1 SSR4 SSRP1 SSX2IP STAG2 STAU1 STAU2 STIP1 STK38 STK38L STMN1 STOML2 STRAP STRBP STRN STRN3 STT3A STT3B STUB1 SUB1 SUCLA2 SUCLG1 SUDS3 SUGP2 SUGT1 SUMO1 SUMO2 SUPT16H SUPT5H SUPT6H SUPV3L1 SURF2 SURF4 SURF6 SVIL SYAP1 SYMPK SYNCRIP TAB1 TACC3 TAF15 TAF2 TAGLN2 TALDO1 TARBP2 TARDBP TARS1 TARS2 TASOR TASOR2 TBCA TBCB TBCE TBL2 TBL3 TCEA1 TCERG1 TCF25 TCOF1 TCP1 TECR TEFM TELO2 TERF2 TEX10 TFAM TFB1M TFCP2 TFDP1 TFIP11 THAP11 THOC1 THOC2 THOC3 THOC5 THOC6 THOC7 THRAP3 THYN1 TIMM44 TIMM50 TJP1 TJP2 TK1 TKT TLK2 TLN1 TM9SF3 TMA16 TMCO1 TMED10 TMED2 TMED7 TMED9 TMEM11 TMEM14C TMEM214 TMEM33 TMEM43 TMEM97 TMOD1 TMOD2 TMOD3 TMPO TMTC3 TMX1 TNPO1 TNPO3 TOE1 TOM1 TOM1L2 TOMM20 TOMM34 TOMM40 TOMM70 TOP1 TOP2A TOP2B TP53 TPD52L2 TPI1 TPM3 TPM4 TPP2 TPR TPRKB TPT1 TRA2A TRA2B TRAM1 TRAP1 TRIM25 TRIM26 TRIM28 TRIM32 TRIM71 TRIP12 TRIP13 TRIP4 TRIR TRMT10C TRMT1L TRMT2A TRRAP TSFM TSLIG2 TSLIG3A TSLIG3B TSN TSNAX TSPYL1 TSR1 TTC1 TTC28 TTI1 TTLL12 TTN TUBA1C TUBB TUBB2B TUBB4A TUBB4B TUBB6 TUBB8 TUBGCP2 TUBGCP3 TUBGCP4 TUFM TUT4 TUT7 TWF1 TWF2 TWNK TXLNA TXLNG TXN TXNDC17 TXNDC5 TXNL4A TXNRD1 TYMS TYW3 U2AF2 U2SURP UBA1 UBA2 UBAP2L UBE2I UBE2K UBE2L3 UBE2M UBE2O UBR4 UBR5 UBTF UCHL1 UCHL5 UFC1 UFD1 UFL1 UGGT1 UMPS UNC45A UPF1 UPF2 UPF3B UQCR10 UQCRB UQCRC1 UQCRC2 UQCRFS1 URB1 URB2 URI1 UROD USP10 USP14 USP16 USP22 USP36 USP39 USP5 USP7 USP9X UTP14A UTP15 UTP18 UTP20 UTP23 UTP3 UTP4 UXT VAC14 VAPA VAPB VARS1 VASP VAT1 VBP1 VCL VCP VDAC1 VDAC2 VDAC3 VIM VIRMA VPS35 VRK1 WAPL WARS1 WARS2 WBP11 WDR1 WDR12 WDR18 WDR26 WDR3 WDR33 WDR35 WDR36 WDR43 WDR5 WDR55 WDR6 WDR75 WDR77 WDR82 WIZ WNK1 WTAP XAB2 XPNPEP1 XPO1 XPO5 XPO7 XRCC5 XRCC6 XRN1 XRN2 YAP1 YARS1 YARS2 YBX1 YBX3 YEATS2 YLPM1 YME1L1 YPEL5 YTHDC1 YTHDC2 YTHDF1 YTHDF2 YTHDF3 YWHAB YWHAE YWHAG YWHAH YWHAQ YWHAZ ZBTB24 ZBTB39 ZBTB9 ZC3H11A ZC3H13 ZC3H14 ZC3H15 ZC3H18 ZC3H4 ZC3H7A ZC3H7B ZC3HAV1 ZCCHC17 ZCCHC3 ZCCHC8 ZFC3H1 ZFR ZMPSTE24 ZMYND8 ZNF207 ZNF318 ZNF326 ZNF346 ZNF593 ZNF598 ZNF638 ZNF768 ZRANB2
Column: ANA-100-655-s006.xlsx-Appendix3B-Unnamed_1

Genes (2207): AAAS AARS1 AASDHPPT AATF ABCD3 ABCE1 ABCF1 ABCF2 ABI1 ABT1 ACAD11 ACAP2 ACAT1 ACAT2 ACIN1 ACLY ACO2 ACOT1 ACOT7 ACOT9 ACOX1 ACSL3 ACSL4 ACTG1 ACTL6A ACTN1 ACTN4 ACTR10 ACTR1A ACTR2 ACTR3 ADAMTS1 ADAR ADD1 ADD2 ADD3 ADH5 ADRM1 ADSL AFDN AFG2A AFG2B AFG3L2 AGK AGO2 AGPS AHCY AHNAK AHSA1 AIF1L AIFM1 AIMP1 AIMP2 AK1 AK2 AKAP8 AKAP8L AKR1B1 AKR7A2 ALDH18A1 ALDH1B1 ALDH2 ALDH3A2 ALDH7A1 ALDH9A1 ALDOA ALDOC ALG8 ALKBH5 ALYREF AMOT ANAPC1 ANAPC4 ANAPC5 ANAPC7 ANK3 ANKHD1 ANKRD17 ANLN ANP32A ANP32B ANP32E ANXA1 ANXA5 AP1B1 AP1G1 AP1M1 AP2A1 AP2A2 AP2B1 AP2M1 AP2S1 AP3B1 AP3D1 AP3M1 APEX1 API5 APMAP APOO APOOL APRT AQR ARAF ARCN1 ARF4 ARF5 ARFGEF2 ARG1 ARHGAP19 ARHGAP22 ARHGAP42 ARHGDIA ARHGEF2 ARID2 ARL1 ARL6IP4 ARMC8 ARPC1A ARPC1B ARPC2 ARPC3 ARPC4 ARPC5 ARPC5L ARRB2 ASCC1 ASCC2 ASCC3 ASH2L ASNS ASNSD1 ASPH ATAD1 ATAD3A ATAD3B ATAD5 ATG101 ATIC ATL2 ATP1A1 ATP1B3 ATP2A2 ATP5F1A ATP5F1B ATP5F1C ATP5MF ATP5MG ATP5PB ATP5PD ATP5PO ATP6V1A ATXN10 ATXN2 ATXN2L AUH AURKA AURKB AZGP1 BAG2 BAG5 BAG6 BAIAP2 BANF1 BAP1 BAZ1A BAZ1B BCAP31 BCAS2 BCCIP BCKDK BCLAF1 BLMH BMS1 BOLA2 BOP1 BRD7 BRI3BP BRIX1 BSG BTF3 BTF3L4 BUB3 BUD31 BYSL BZW1 BZW2 C11orf98 C12orf43 C1D C1QBP C1orf122 C1orf35 C8orf33 CACYBP CAD CALD1 CALR CALU CAMK2G CAMSAP3 CAND1 CANX CAP1 CAPN1 CAPNS1 CAPRIN1 CAPZA1 CAPZA2 CAPZB CASP14 CASP3 CAT CBR1 CBR4 CBS CBX3 CBX5 CC2D1A CCAR1 CCAR2 CCDC12 CCDC124 CCDC137 CCDC138 CCDC47 CCDC59 CCDC86 CCDC88A CCDC88C CCNB1 CCNK CCT2 CCT3 CCT4 CCT5 CCT6A CCT7 CCT8 CD2AP CD2BP2 CDC123 CDC16 CDC20 CDC23 CDC27 CDC37 CDC40 CDC42 CDC42BPA CDC42BPB CDC5L CDC6 CDC7 CDC73 CDCA8 CDK1 CDK12 CDK2 CDK5 CDK5RAP1 CDK5RAP3 CDK7 CDK9 CDKAL1 CDV3 CEBPZ CELF1 CENPQ CENPU CENPV CEP170 CEP70 CEP78 CFAP20 CFL1 CFL2 CGGBP1 CHAF1B CHCHD3 CHD4 CHERP CHLSN CHORDC1 CHTF18 CHTOP CIRBP CISD2 CISD3 CIT CKAP2 CKAP4 CKAP5 CKB CKMT1A CLASP1 CLASP2 CLIC1 CLINT1 CLK2 CLK3 CLNS1A CLPB CLPX CLTA CLTC CMAS CMBL CMPK1 CMSS1 CMTR1 CNBP CNN3 CNOT1 CNOT10 CNOT11 CNOT2 CNOT3 CNOT6L CNOT7 CNOT9 CNP COIL COLGALT1 COMT COPA COPB1 COPB2 COPE COPG1 COPG2 COPS2 COPS3 COPS4 COPS6 COPZ1 COQ8A CORO1A CORO1B CORO1C COTL1 COX15 COX4I1 COX5A COX6C CPNE3 CPOX CPSF1 CPSF2 CPSF3 CPSF4 CPSF6 CPSF7 CPVL CRNKL1 CS CSDE1 CSE1L CSK CSNK1D CSNK1E CSNK2A2 CSNK2B CSRP2 CSTB CSTF1 CSTF2 CSTF3 CTBP2 CTCF CTNNA1 CTNNBL1 CTNND1 CTPS1 CTR9 CTSB CTSC CTSD CTTN CUL1 CUL2 CUL4A CWC15 CWF19L1 CYB5B CYB5R3 CYC1 CYCS CYFIP1 CYFIP2 CYRIB DAD1 DAP3 DARS1 DARS2 DAZAP1 DBN1 DBNL DBR1 DCD DCTN1 DCTN2 DCTN3 DCTN4 DCTN6 DCTPP1 DCUN1D5 DDB1 DDOST DDRGK1 DDX1 DDX10 DDX17 DDX18 DDX20 DDX21 DDX23 DDX24 DDX27 DDX28 DDX31 DDX39A DDX39B DDX41 DDX46 DDX47 DDX49 DDX5 DDX50 DDX51 DDX52 DDX54 DDX55 DDX56 DDX6 DEK DENR DFFA DGCR8 DHFR DHRS7B DHX15 DHX16 DHX29 DHX30 DHX33 DHX34 DHX36 DHX37 DHX38 DHX40 DHX57 DHX8 DHX9 DIABLO DICER1 DIDO1 DIMT1 DIS3 DKC1 DLAT DLD DLG3 DLST DNAAF10 DNAJA1 DNAJA2 DNAJA3 DNAJB1 DNAJB11 DNAJB6 DNAJC10 DNAJC11 DNAJC16 DNAJC2 DNAJC21 DNAJC7 DNAJC8 DNAJC9 DNM1L DNM2 DNMT1 DNPH1 DNTTIP2 DOCK6 DOCK7 DPCD DPM1 DPYSL2 DRG1 DRG2 DROSHA DSC1 DSG1 DSP DSTN DTD1 DUSP11 DUT DYNC1H1 DYNC1I2 DYNC1LI1 DYNC1LI2 DYNLL1 DYNLT1 DYNLT3 E2F6 E2F7 EBNA1BP2 EBP ECD ECH1 ECHS1 ECI1 ECI2 ECPAS ECT2 EDC3 EDC4 EDF1 EDRF1 EED EEF1A2 EEF1B2 EEF1D EEF1E1 EEF1G EEF2 EEFSEC EFHD1 EFHD2 EFTUD2 EIF1 EIF2A EIF2AK2 EIF2B1 EIF2B2 EIF2B3 EIF2B4 EIF2B5 EIF2D EIF2S1 EIF2S2 EIF3A EIF3B EIF3D EIF3E EIF3F EIF3G EIF3H EIF3I EIF3J EIF3K EIF3L EIF3M EIF4A1 EIF4A3 EIF4B EIF4E EIF4E2 EIF4G1 EIF4G2 EIF4G3 EIF4H EIF5 EIF5B EIF6 ELAC2 ELAVL1 ELOA ELOB ELOC ELP3 EMC1 EMC10 EMC2 EMC3 EMC4 EMC7 EMC8 EMD EMG1 EML3 EML4 ENAH ENO1 ENTR1 EPB41L5 EPHX1 EPRS1 ERAL1 ERC1 ERCC2 ERCC3 ERCC6 ERCC6L ERH ERI1 ERLIN1 ERLIN2 ERO1A ERP29 ERP44 ESD ESF1 ESYT1 ESYT2 ETF1 ETFA ETFB EWSR1 EXOC1 EXOC2 EXOC3 EXOC7 EXOC8 EXOSC1 EXOSC10 EXOSC2 EXOSC3 EXOSC4 EXOSC5 EXOSC6 EXOSC7 EXOSC8 EXOSC9 EZR FABP5 FAF2 FAM120A FAM162A FAM91A1 FANCI FAR1 FARSA FARSB FASN FASTKD4 FAU FBL FDFT1 FDPS FEN1 FERMT2 FH FHL1 FIP1L1 FKBP10 FKBP1A FKBP3 FKBP4 FKBP8 FLII FLNA FLNB FLNC FMR1 FNDC3A FOXK1 FOXRED1 FRG1 FRYL FSCN1 FTSJ1 FTSJ3 FUBP1 FUBP3 FUS FXR1 FXR2 FYTTD1 G3BP1 G3BP2 GADD45GIP1 GANAB GAPDH GAR1 GART GATAD2A GATAD2B GBF1 GCN1 GCSH GDI2 GEMIN2 GEMIN4 GEMIN5 GEMIN6 GEMIN7 GEMIN8 GGH GID8 GIGYF2 GIT1 GLA GLG1 GLO1 GLOD4 GLRX3 GLYR1 GMPS GNAS GNB1 GNL2 GNL3 GNL3L GNPAT GOLGA3 GOT1 GOT2 GPATCH11 GPATCH4 GPD2 GPI GPKOW GPRASP2 GPS1 GRB2 GRK6 GRPEL1 GRSF1 GRWD1 GSN GSPT1 GSR GSTK1 GSTM3 GSTO1 GSTP1 GTF2B GTF2E1 GTF2F1 GTF2F2 GTF2H4 GTF2I GTF3C1 GTF3C2 GTF3C3 GTF3C4 GTF3C5 GTPBP1 GTPBP10 GTPBP4 GTPBP6 GUF1 H1-0 H1-10 H1-2 H1-4 H4C1 HACD3 HADH HADHA HADHB HARS1 HASPIN HAT1 HAUS6 HAX1 HBB HBS1L HCFC1 HDAC1 HDAC2 HDGF HDHD5 HDLBP HDX HEATR1 HEATR3 HECTD1 HELLS HERC2 HERC5 HEXA HEXIM1 HINT1 HJURP HK1 HM13 HMBS HMG20A HMGA1 HMGB1 HMGB2 HMGCS1 HMGN1 HMMR HMOX1 HMOX2 HNRNPA0 HNRNPA2B1 HNRNPA3 HNRNPAB HNRNPC HNRNPD HNRNPDL HNRNPF HNRNPH1 HNRNPH2 HNRNPH3 HNRNPK HNRNPL HNRNPLL HNRNPM HNRNPR HNRNPU HNRNPUL1 HNRNPUL2 HOMER1 HOMER2 HP1BP3 HPRT1 HS2ST1 HSD17B10 HSD17B12 HSD17B4 HSDL2 HSP90AA1 HSP90AB1 HSP90B1 HSPA14 HSPA1L HSPA2 HSPA4 HSPA4L HSPA5 HSPA8 HSPA9 HSPB1 HSPBP1 HSPD1 HSPE1 HSPH1 HTATSF1 HUWE1 HYOU1 HYPK IARS1 IARS2 ICE2 IDH1 IDH2 IDH3A IDH3B IDI1 IGF2BP1 IGF2BP2 IGF2BP3 IGHMBP2 IK IKBIP ILF2 ILF3 IMMT IMP3 IMPDH2 INF2 INTS14 INTS2 INTS3 INTS4 INTS5 INTS7 INTS9 IPO4 IPO5 IPO7 IPO8 IQCB1 IQGAP1 IQGAP2 IQSEC1 IRS4 ISY1 IVNS1ABP JAK1 JUP KARS1 KATNA1 KATNBL1 KCMF1 KCTD12 KDM1A KEAP1 KHDRBS1 KHSRP KIF23 KIF2A KIF2C KIF4A KIF5B KIFBP KIN KLC1 KLHDC4 KNOP1 KNSTRN KPNA2 KPNA3 KPNB1 KPRP KRI1 KRR1 KRT1 KRT17 KRT18 KRT78 KTN1 L3MBTL2 LACTB LAMP1 LAP3 LARP1 LARP1B LARP4 LARP4B LARP7 LARS1 LAS1L LASP1 LBR LDHA LDHB LEO1 LETM1 LIMA1 LIMD2 LIMS1 LLGL1 LLPH LMAN1 LMNB1 LMO7 LONP1 LONP2 LRCH2 LRCH3 LRPPRC LRRC47 LRRC59 LRRFIP1 LSG1 LSM10 LSM11 LSM12 LSM14A LSM2 LSM4 LSM6 LSM7 LSM8 LTA4H LTN1 LTV1 LUC7L LUC7L3 LYAR LYZ MACF1 MACROH2A1 MAD2L1 MAEA MAGED1 MAGED2 MAGT1 MAP1B MAP1S MAP2K2 MAP3K7 MAP4 MAP7D1 MAPK6 MAPKAP1 MAPKAPK5 MAPRE1 MAPRE2 MARCKS MARK2 MARK3 MAT2A MAT2B MATR3 MAX MAZ MBD3 MCAT MCM2 MCM3 MCM4 MCM5 MCM6 MCM7 MCMBP MCTS1 MDC1 MDH1 MDH2 MDK MDN1 ME2 MED1 MED12 MED14 MED16 MED17 MED19 MED23 MED24 MED27 MED4 MESD METAP1 METAP2 MFAP1 MGA MGST1 MGST3 MICOS13 MICU1 MID1 MIF MIOS MKI67 MLEC MLF2 MMGT1 MMS19 MMUT MOB4 MOGS MORF4L1 MORF4L2 MOV10 MPHOSPH10 MPHOSPH6 MPHOSPH8 MPRIP MRE11 MRM3 MRPL1 MRPL10 MRPL11 MRPL12 MRPL13 MRPL14 MRPL15 MRPL16 MRPL17 MRPL19 MRPL21 MRPL22 MRPL23 MRPL24 MRPL28 MRPL3 MRPL37 MRPL38 MRPL39 MRPL4 MRPL40 MRPL41 MRPL43 MRPL44 MRPL45 MRPL46 MRPL47 MRPL48 MRPL49 MRPL50 MRPL51 MRPL53 MRPL54 MRPL55 MRPL58 MRPL9 MRPS10 MRPS11 MRPS12 MRPS14 MRPS15 MRPS16 MRPS17 MRPS18A MRPS18B MRPS2 MRPS21 MRPS22 MRPS23 MRPS24 MRPS25 MRPS26 MRPS27 MRPS28 MRPS31 MRPS33 MRPS34 MRPS35 MRPS5 MRPS6 MRPS7 MRPS9 MRTO4 MSH2 MSH6 MSI1 MSN MT-CO2 MTA1 MTA2 MTA3 MTCH2 MTDH MTFMT MTHFD1 MTHFD1L MTHFD2 MTMR1 MTPAP MTPN MTREX MTX1 MTX2 MYBBP1A MYCBP2 MYDGF MYEF2 MYH10 MYH14 MYH9 MYL6 MYO1B MYO1C MYO1D MYO1E MYO5A MYO6 MYO9B NAA10 NAA15 NAA25 NAA35 NAA50 NACA NACC1 NAMPT NANS NAP1L1 NAP1L4 NAPA NARS1 NASP NAT10 NAXE NCAPD2 NCAPD3 NCAPG NCAPG2 NCAPH NCBP1 NCBP2 NCKAP1 NCKIPSD NCLN NCOA5 NDUFA10 NDUFA13 NDUFA5 NDUFA8 NDUFA9 NDUFAF4 NDUFB10 NDUFB3 NDUFS1 NDUFS2 NDUFS3 NDUFS8 NDUFV1 NELFA NELFB NELFCD NELFE NEMF NEXN NF1 NF2 NFXL1 NHLRC2 NHP2 NIFK NIP7 NIPBL NIPSNAP1 NIPSNAP2 NKAP NKRF NKTR NME1 NME2 NME4 NMNAT1 NMT1 NOA1 NOB1 NOC2L NOC3L NOC4L NOL10 NOL11 NOL12 NOL6 NOL7 NOL9 NOLC1 NOM1 NONO NOP10 NOP14 NOP16 NOP2 NOP53 NOP56 NOP58 NOP9 NOSIP NPEPPS NPLOC4 NPM1 NPM3 NSA2 NSDHL NSF NSFL1C NSMCE1 NSMCE2 NSMCE3 NSMCE4A NSRP1 NSUN2 NSUN5 NT5DC2 NTPCR NUCLEOLIN NUDC NUDT21 NUDT5 NUFIP2 NUMA1 NUMB NUMBL NUP155 NUP93 NUTF2 NVL NXF1 OAT OBI1 OCIAD1 OGDH OGT OLA1 OPA1 ORC2 OSBPL8 OTUB1 OTUD4 P4HA2 P4HB PA2G4 PABPC1 PABPC4 PABPN1 PACSIN2 PACSIN3 PAF1 PAFAH1B1 PAFAH1B2 PAFAH1B3 PAICS PAK1IP1 PALLD PARG PARK7 PARP1 PARS2 PATL1 PAXBP1 PBDC1 PBRM1 PCBP1 PCBP2 PCF11 PCGF6 PCID2 PCM1 PCMT1 PCNA PCNP PCYOX1 PDAP1 PDCD10 PDCD11 PDCD5 PDCD6IP PDCD7 PDE12 PDHA1 PDHB PDIA3 PDIA4 PDIA5 PDIA6 PDK3 PDLIM1 PDLIM7 PDRG1 PDS5A PDS5B PEBP1 PELO PELP1 PES1 PEX14 PFAS PFDN2 PFDN6 PFKFB2 PFKFB3 PFKL PFKM PFKP PFN1 PFN2 PGAM1 PGAM5 PGD PGK1 PGLS PGRMC1 PHAX PHB1 PHB2 PHF10 PHF3 PHF5A PHF6 PHGDH PHIP PHKA1 PHKA2 PHKB PHKG2 PI4KA PIH1D1 PIK3C2A PIN4 PINX1 PIP PIP4K2C PIP5K1A PITPNB PITRM1 PJA2 PKM PKN2 PKP2 PLEC PLEKHG3 PLK1 PLOD1 PLRG1 PLS1 PLS3 PMPCA PNN PNO1 PNP PNPT1 POLD1 POLDIP2 POLDIP3 POLR1A POLR1B POLR1C POLR1E POLR1G POLR2A POLR2B POLR2C POLR2E POLR2H POLR3A POLR3B POLR3C POLR3D POLR3E POLR3F POLR3G POLR3H POLR3K POLRMT POP1 POP4 POP5 POP7 POR PPA1 PPA2 PPAN PPHLN1 PPIA PPIB PPIE PPIF PPIG PPIH PPIL1 PPIL3 PPIL4 PPM1B PPM1G PPP1CA PPP1CB PPP1CC PPP1R10 PPP1R12A PPP2R1A PPP2R2A PPP5C PPP6C PQBP1 PRC1 PRDX1 PRDX2 PRDX3 PRDX4 PRDX5 PRDX6 PREB PRIM2 PRKAR1A PRKAR2A PRKCSH PRKDC PRKRA PRMT1 PRMT5 PRORP PRP4K PRPF19 PRPF3 PRPF31 PRPF38A PRPF38B PRPF4 PRPF40A PRPF6 PRPF8 PRPS1 PRPS2 PRPSAP1 PRPSAP2 PRRC1 PRRC2A PRRC2B PRRC2C PSAT1 PSIP1 PSMA1 PSMA2 PSMA3 PSMA4 PSMA5 PSMA6 PSMA7 PSMB1 PSMB2 PSMB3 PSMB4 PSMB5 PSMB6 PSMB7 PSMC1 PSMC2 PSMC3 PSMC4 PSMC5 PSMC6 PSMD1 PSMD10 PSMD11 PSMD12 PSMD13 PSMD14 PSMD2 PSMD3 PSMD4 PSMD6 PSMD7 PSMD8 PSME1 PSME2 PSME3 PSPC1 PTBP1 PTBP2 PTBP3 PTCD3 PTDSS1 PTGES3 PTPN1 PTRH2 PTS PUF60 PUM1 PUM3 PURA PWP1 PWP2 PYCR1 PYCR2 PYGL PYM1 QKI QPCTL RAB13 RAB1A RAB5C RAB7A RACGAP1 RACK1 RAD21 RAD23B RAD50 RADX RAE1 RAI14 RALGAPB RALY RAN RANBP1 RANBP2 RANBP9 RANGAP1 RAP1A RARS1 RAVER1 RB1CC1 RBBP4 RBBP5 RBBP6 RBBP7 RBM10 RBM12 RBM14 RBM15 RBM15B RBM17 RBM19 RBM22 RBM25 RBM26 RBM27 RBM28 RBM3 RBM34 RBM39 RBM42 RBM5 RBM6 RBM8A RBMX RCC1 RCC2 RCL1 RCN1 RCN2 RDH11 RDX RECQL REEP4 RER1 REXO4 RFC1 RFC2 RFC3 RFC4 RFC5 RHOT2 RICTOR RIF1 RING1 RIOK1 RIOX2 RMP64 RNF126 RNF2 RNF20 RNF214 RNPC3 RNPS1 RO60 ROCK1 RPA1 RPA2 RPA3 RPAP3 RPF2 RPL10 RPL10A RPL11 RPL12 RPL13 RPL13A RPL14 RPL15 RPL17 RPL18 RPL18A RPL19 RPL21 RPL22 RPL23 RPL23A RPL24 RPL26 RPL27 RPL27A RPL28 RPL29 RPL3 RPL30 RPL31 RPL32 RPL34 RPL35 RPL35A RPL36 RPL36AL RPL37A RPL38 RPL4 RPL5 RPL6 RPL7 RPL7A RPL7L1 RPL8 RPL9 RPLP2 RPN1 RPN2 RPP14 RPP25L RPP30 RPP38 RPP40 RPRD1B RPS11 RPS12 RPS13 RPS14 RPS15 RPS15A RPS16 RPS17 RPS18 RPS19 RPS2 RPS20 RPS21 RPS23 RPS24 RPS25 RPS27 RPS27A RPS27L RPS28 RPS29 RPS3 RPS3A RPS4X RPS5 RPS6 RPS7 RPS8 RPS9 RPSA RPUSD3 RRBP1 RRM1 RRM2 RRP1 RRP12 RRP15 RRP1B RRP7A RRP8 RRP9 RRS1 RSBN1 RSBN1L RSL1D1 RSL24D1 RSRC2 RTCA RTCB RTN3 RTN4 RTRAF RUVBL1 RUVBL2 S100A7 S100A8 S100A9 SACK1D SACM1L SAE1 SAFB SAFB2 SAMD4B SAMHD1 SAMM50 SAP18 SAP30BP SAR1A SAR1B SARNP SARS2 SART1 SART3 SATB2 SBDS SBF1 SCAF4 SCD SCFD1 SCO1 SCO2 SCP2 SCYL2 SDAD1 SDHA SDHB SEC11A SEC13 SEC16A SEC22B SEC23A SEC61A1 SEC61B SEC61G SEC63 SEH1L SEL1L SENP3 SERBP1 SERPINB12 SERPINH1 SET SETD3 SF1 SF3A1 SF3A2 SF3A3 SF3B1 SF3B2 SF3B3 SF3B4 SF3B5 SF3B6 SFPQ SFSWAP SFXN1 SGPL1 SGTA SH3BGRL2 SHMT2 SIN3A SIPA1 SKIC2 SKIC3 SKIC8 SKP1 SLAIN2 SLBP SLC25A1 SLC25A10 SLC25A11 SLC25A13 SLC25A24 SLC25A3 SLC25A4 SLC25A5 SLC25A6 SLC27A4 SLC3A2 SLC4A1AP SLFN11 SLIRP SLIT2 SLTM SLU7 SMARCA4 SMARCA5 SMARCC1 SMARCC2 SMARCD2 SMARCE1 SMC1A SMC2 SMC3 SMC4 SMC5 SMC6 SMCHD1 SMN1 SMNDC1 SMU1 SNCA SND1 SNRNP200 SNRNP27 SNRNP40 SNRNP48 SNRNP70 SNRPA SNRPA1 SNRPB2 SNRPC SNRPD1 SNRPD2 SNRPD3 SNRPE SNRPF SNU13 SNW1 SNX2 SNX3 SOD1 SOD2 SON SPATS2L SPCS2 SPCS3 SPECC1L SPIN1 SPIN4 SPINDOC SPOUT1 SPTAN1 SPTBN1 SPTBN2 SPTLC1 SRBD1 SRCAP SRM SRP14 SRP19 SRP54 SRP68 SRP72 SRP9 SRPK1 SRPK2 SRPRA SRPRB SRRM1 SRRM2 SRRT SRSF1 SRSF10 SRSF11 SRSF2 SRSF3 SRSF4 SRSF5 SRSF6 SRSF7 SRSF9 SSB SSBP1 SSR1 SSR4 SSRP1 SSX2IP STAG2 STAU1 STAU2 STIP1 STK38 STK38L STMN1 STOML2 STRAP STRBP STRN STRN3 STT3A STT3B STUB1 SUB1 SUCLA2 SUCLG1 SUDS3 SUGP2 SUGT1 SUMO1 SUMO2 SUPT16H SUPT5H SUPT6H SUPV3L1 SURF2 SURF4 SURF6 SVIL SYAP1 SYMPK SYNCRIP TAB1 TACC3 TAF15 TAF2 TAGLN2 TALDO1 TARBP2 TARDBP TARS1 TARS2 TASOR TASOR2 TBCA TBCB TBCE TBL2 TBL3 TCEA1 TCERG1 TCF25 TCOF1 TCP1 TECR TEFM TELO2 TERF2 TEX10 TFAM TFB1M TFCP2 TFDP1 TFIP11 THAP11 THOC1 THOC2 THOC3 THOC5 THOC6 THOC7 THRAP3 THYN1 TIMM44 TIMM50 TJP1 TJP2 TK1 TKT TLK2 TLN1 TM9SF3 TMA16 TMCO1 TMED10 TMED2 TMED7 TMED9 TMEM11 TMEM14C TMEM214 TMEM33 TMEM43 TMEM97 TMOD1 TMOD2 TMOD3 TMPO TMTC3 TMX1 TNPO1 TNPO3 TOE1 TOM1 TOM1L2 TOMM20 TOMM34 TOMM40 TOMM70 TOP1 TOP2A TOP2B TP53 TPD52L2 TPI1 TPM2 TPM3 TPM4 TPP2 TPR TPRKB TPT1 TRA2A TRA2B TRAM1 TRAP1 TRIM25 TRIM26 TRIM28 TRIM32 TRIM71 TRIP12 TRIP13 TRIP4 TRIR TRMT10C TRMT1L TRMT2A TRRAP TSFM TSLIG2 TSLIG3A TSLIG3B TSN TSNAX TSPYL1 TSR1 TTC1 TTC28 TTI1 TTLL12 TTN TUBA1C TUBB TUBB2B TUBB4A TUBB4B TUBB6 TUBB8 TUBGCP2 TUBGCP3 TUBGCP4 TUFM TUT4 TUT7 TWF1 TWF2 TWNK TXLNA TXLNG TXN TXNDC17 TXNDC5 TXNL4A TYMS TYW3 U2AF2 U2SURP UBA1 UBA2 UBAP2L UBE2I UBE2K UBE2L3 UBE2M UBE2O UBR4 UBR5 UBTF UCHL1 UCHL5 UFC1 UFD1 UFL1 UGGT1 UMPS UNC45A UPF1 UPF2 UPF3B UQCR10 UQCRB UQCRC1 UQCRC2 UQCRFS1 URB1 URB2 URI1 UROD USP10 USP14 USP16 USP22 USP36 USP39 USP5 USP7 USP9X UTP14A UTP15 UTP18 UTP20 UTP23 UTP3 UTP4 UXT VAC14 VAPA VAPB VARS1 VASP VAT1 VBP1 VCL VCP VDAC1 VDAC2 VDAC3 VIM VIRMA VPS35 VRK1 WAPL WARS1 WARS2 WBP11 WDR1 WDR12 WDR18 WDR26 WDR3 WDR33 WDR35 WDR36 WDR43 WDR5 WDR55 WDR6 WDR75 WDR77 WDR82 WIZ WNK1 WTAP XAB2 XPO1 XPO5 XPO7 XRCC5 XRCC6 XRN1 XRN2 YAP1 YARS1 YARS2 YBX1 YBX3 YEATS2 YLPM1 YME1L1 YPEL5 YTHDC1 YTHDC2 YTHDF1 YTHDF2 YTHDF3 YWHAB YWHAE YWHAG YWHAH YWHAQ YWHAZ ZBTB24 ZBTB39 ZBTB9 ZC3H11A ZC3H13 ZC3H14 ZC3H15 ZC3H18 ZC3H4 ZC3H7A ZC3H7B ZC3HAV1 ZCCHC17 ZCCHC3 ZCCHC8 ZFC3H1 ZFR ZMPSTE24 ZMYND8 ZNF207 ZNF318 ZNF326 ZNF346 ZNF593 ZNF598 ZNF638 ZNF768 ZRANB2
Column: ANA-100-655-s006.xlsx-Appendix3C-Unnamed_0

Paper: PMC13495874
